Paper: PMC12162284
Source: Rummagene, which extracts columns of genes from supplementary tables. Genes are given as human symbols even where the study used another organism, and not in the table's order.

Column: fimmu-16-1586759.nxml-Table_1-Member
Genes (8): CD86, VTCN1, HHLA2, CD80, CD276, PDCD1LG2, NCR3LG1, ICOSLG
